Gene lists read by software from the paper's tables and supplementary files (Rummagene). Names were converted to human gene symbols, whatever the organism studied; row order is not kept.

Genes (9): CDH23, EYS, IMPDH1, MYO7A, PRPS1, RHO, RP1, RPGR, USH1C
Column: main.nxml--Gene
Caption: confirmed sector RP were identified from 23 pedigrees, as noted with a pedigree number (**Table 1**)  Demographics and GeneticsAmino Acid Change/EffectPRPS1RPGRUSH1CMYO7ACDH23EYSIMPDH1RP1RHO

Genes (7): CDH23, EYS, IMPDH1, MYO7A, RHO, RP1, RPGR
Column: mmc3.doc-0-Supplemental_TABLE_2_Fundus_Autofluorescence_Imaging_Analysis_1
Caption: Supplementary Table 2

Paper: PMC7772805
